Source: Rummagene, which extracts columns of genes from supplementary tables. Genes are given as human symbols even where the study used another organism, and not in the table's order.

Genes (41): PLXNA2, MAP2K6, TBC1D10C, DSC2, KCNA5, KLHL14, CNNM4, LPP, ANKRD12, TNS1, FSCN1, DSC3, TCF4, FILIP1L, SDK2, OIP5, PIBF1, FADS3, KLHL6, CADM1, IZUMO4, MBIP, NOSTRIN, AURKB, GADD45A, PLEKHG6, KIT, DMPK, MREG, WDFY4, CENPF, MGMT, POT1, NCAPG, DCTD, NNT, TIGIT, BCL11A, TOB1, FAT1, CHP1
Column: NIHMS951957-supplement-6.xls-DifferentialExpression5h-Gene

Genes (246): DSC3, NR3C2, LRP12, NR4A2, TRMT11, IKZF2, RPAP3, TMCC2, ZFP64, THOC7, SLC25A12, CDH5, HMGB1, FANCF, WIPI1, HIF1AN, KLHL6, EPB41, KCNQ5, FILIP1L, NOCT, ANGPTL4, IZUMO4, RGMA, SBNO2, HECW2, TBC1D10C, CCL2, VAV3, MBD2, KIF20B, TSC22D2, MGMT, SLC35H1, CDKAL1, FADS3, TLR2, BARD1, BCL6, NEB, MAP4K4, DGAT2, GPD2, PIBF1, MBNL2, LRRCC1, TIPARP, BTG1, CCT6B, OBI1, ZBTB16, PGPEP1L, DCTD, CBLB, SUCLG2, SETBP1, TPH2, THOC3, FOXO3, BRAF, FAAH, NCAPG, ACAT1, KIF5C, CD9, DCLK2, LAX1, MCTP2, SYNE2, MREG, UST, EBF1, GMDS, GPR171, HMGCS1, KLHL14, PTN, RASGRP1, RAPGEF3, LRPPRC, LPGAT1, BBS2, TOR2A, DSTN, GATM, TNFSF11, URI1, ZNF507, KDM4B, TBXAS1, TSHZ1, HLA-DOA, GOT2, AQP9, TLE4, SMYD2, BCL11A, TNS1, AXIN2, RYR1, SLCO3A1, SPRED2, RNF145, PPP1R3B, ARHGAP23, GYG1, FAIM, SDC2, NOSTRIN, TRMT9B, WASF2, ARMC1, NDEL1, QTRT2, EPB41L3, NNT, ARHGAP15, FBXL2, ALCAM, RAB8B, EGLN3, RUNX1, BEND5, FOCAD, ARID5B, SCML4, FOXC1, TOB1, STK17B, TESC, CCNH, ZBTB18, TRIB2, PIK3C3, DMPK, WDFY4, HDAC9, ATPSCKMT, DAP, ARHGAP5, DUSP26, MTX2, GABRB2, NCKAP5, RBM33, LYAR, METAP1D, TMEM200B, CNNM4, PITRM1, ITSN1, KLF12, DMRTA1, IGF1R, KIT, TCF4, MBIP, CADM1, GADD45A, LUZP1, FLVCR1, VRK1, CDCA7, KIFAP3, SPATA6, ZSWIM8, EIF4E3, HS3ST3A1, MARCHF1, EXT1, CPEB4, AFAP1, SKAP2, BCL2L11, LXN, CHN2, PLXNA2, LCORL, SDK2, RIT1, TSHZ2, DDX18, MLF1, SP3, NEDD4, RPS23, SPICE1, QKI, GOLIM4, ARAP3, PRCP, TWSG1, KCNMA1, LRP3, SEPTIN8, TNFAIP8, ZMYM1, KHDRBS3, HDDC2, RPS29, ANKRD12, SGSM2, DEGS1, SEMA3C, GMPR, GBE1, TMEM131, TLE1, MARK3, TIGIT, ATP8A1, ITGB4, SHTN1, MAB21L2, NBEA, LPP, DCBLD1, B3GNT2, METTL21A, IPO5, SNX22, CPEB2, ADK, GP5, PLEKHG6, PIK3C2B, WSCD1, BRD2, P2RY12, ZAP70, DYNC1I2, DSEL, ATP5MC3, MINDY2, GALNT7, STIM2, ARHGAP26, SLC25A13, FN1, FAT1, RPS16, EHHADH, TCF7L2, PRKCQ, ETS1, LRBA
Column: NIHMS951957-supplement-6.xls-DifferentialExpression24h-Gene

Genes (1239): GYPC, HTR1A, GPR137B, ETAA1, ACTA1, ARHGEF12, OXR1, HPCAL1, GLRX3, NTNG1, VSTM2B, KCNQ3, KIF2A, JAML, AGPAT4, TNRC6C, ADAD1, SLC17A3, GFRA2, SKOR2, PBX1, LMBR1, KCNMA1, ATP1B1, MED13L, MCMBP, FOXL2, FCRLB, GALNT2, GBE1, SLC14A2, LRRK1, AGXT2, WWP1, MTR, ELAVL2, BOD1, RGS18, PLXNA2, WWC1, NT5C1B-RDH14, ITGA1, SPRTN, LCORL, VPS35, RRP9, GREM2, CDH12, HABP2, SH3GL3, FIGNL1, CABP7, LAMA3, TBC1D14, PLEKHA1, ISL1, ZNF664, IMMP2L, OSR1, FBXO33, GRAMD1B, ZFP64, VWC2L, SYNJ1, MORC3, SH2D1B, CCSER2, AMPH, NOG, LDB2, SLC22A2, LRIG1, CA2, HCN1, BLID, NPC1, NBN, SMIM21, GRIA4, SGCG, TREH, BCCIP, SLC22A1, MMP2, MAPRE2, COBL, RRM1, ZBTB41, TREX1, ABCB10, CHD6, PCSK6, DNAH7, PITPNM2, TMEM64, ZNF322, MRPS28, IRX5, HMG20A, FAM193A, B3GALNT2, ACTR3C, ACTL7B, GULP1, ANKRD44, NECAB1, MCAM, HYKK, CTBP2, RASGRP3, CAAP1, CCNH, GRM8, SORCS1, ATAD2B, MKI67, ZNF536, RPUSD4, NSMCE3, TBX20, C1orf198, KDM8, DNAJB6, PPP2R2D, MMP17, KIAA1549L, MYCN, ARHGEF16, PRSS12, NFATC1, HECW2, ARHGAP32, SNURF, KIF7, VWC2, SLC12A3, PTGR3, RGMA, RAB20, CITED2, IDH3A, ZIC4, POP4, THAP5, NIM1K, RAB27B, TENM2, SNX16, DNAJA2, CDON, FGF10, KPNA2, CSPG5, COA6, DAGLB, BHLHE22, LMOD3, UBE3C, SLC30A10, MGST3, CAND1, BCL2L1, PCARE, AMY1C, ACBD3, SLC10A1, ATE1, DDC, CDC42BPA, NR5A2, C1orf35, TRIB2, RNPC3, ERG, AQP4, SEC24D, TICRR, WDR33, AP5M1, GRM2, PRDM5, CD247, MTREX, POLN, SULF1, S100B, FRG2C, LINGO2, GPR45, MIXL1, EFR3A, CDC42EP4, ERO1B, VEGFC, ZC2HC1A, MITF, USP36, FBLN7, MCPH1, APOA1, ZNF704, ERRFI1, RGS4, NRP2, ANKK1, MTFR1, PSMA4, ANK2, DPP10, BLZF1, SUGCT, ADCY8, AFAP1L2, KCTD3, GNG4, ERFE, TECTA, ALDH9A1, CTDP1, TLCD5, PDP1, PMP2, FAP, MAP4, CHST2, KCTD18, LMX1A, PRSS54, PEX2, CNTN6, FABP2, CAVIN2, KCNJ16, MED16, SLC17A1, ANKS4B, DUSP10, DECR1, PDLIM3, DPT, MMS22L, SFT2D3, PER3, ABCC12, HIVEP2, UQCRFS1, NEK7, CNOT11, NCAM1, OSGEPL1, KIDINS220, EXOC8, CHRNA5, SIPA1L2, CHSY1, AMN, CLDN22, CBLN2, LIFR, TXNIP, TFPI, SAMTOR, TARS1, PLAAT1, COX6C, TRAF3, NEB, ZFYVE21, C14orf132, PKNOX2, RYBP, GCG, NFIA, FAH, MYOC, ST3GAL4, AGA, FIGN, TMEM267, PLD5, SCGN, BACE1, SC5D, ZNF281, USP16, HEATR1, C6orf120, MRPS18B, ENO4, BRINP2, CDHR1, ATRNL1, SLCO3A1, PPM1H, AJAP1, CYTH1, NTNG2, FOXP1, POLG, CADM2, XYLT1, SHCBP1, FASLG, OPCML, RFX3, NUP155, POLR2A, HS3ST4, GK2, OSMR, QRICH1, REV1, SYNE1, SLCO5A1, COL3A1, SPRY1, GPR139, DYTN, CTTN, TRIM32, ENAH, DMRTA2, GPHRB, CDH5, HINFP, OSBPL1A, IFT70A, CHRM3, MORF4L1, NTM, HTR3A, LGALS8, B4GALT6, EXT1, KAZN, F13B, RIPPLY3, TBR1, QTMAN, SLC22A3, BRIX1, SALL1, CD180, LPCAT2, BHLHE40, NETO2, GPR25, PLCL1, CAMKV, MPZL1, AKAP19, TBX3, MMP21, CRTAM, ENOX1, SPATA4, RAB28, RAI1, CHAF1B, SMIM23, POLR2D, DMAC1, MAEL, TMEFF2, PAPOLA, ZFP42, ZMIZ2, NR1I3, CRYGC, MED27, ITSN1, NUP35, OCA2, ZNF462, TAFA1, GSDMC, QRFPR, KLF7, NDUFS4, XRCC3, MPDZ, DYNC1I1, SUCLG2, UBAC1, CCT8, FNDC1, BRD7, ZRANB1, TMEM273, USP53, KMT2C, SLC9A9, GPT2, BIN1, NNT, SLIT2, ZFHX4, RGS6, GPRC5B, E2F5, SESN1, SETD9, SLC35D4, MSX1, ABCE1, SEMA3F, TPD52, DOCK1, TNIP3, SYT2, MOCS2, INSIG2, NBAS, SLC25A29, CCNA2, CDCA7L, TOM1L1, CACNG5, DDX31, CCNO, WDR11, CBLN1, LOXHD1, BMPR1B, USP28, DUSP4, CERKL, HEPACAM2, SIAH1, FAT4, TDRD15, MYOZ2, FZD8, NFE2L3, TM2D3, ASAP1, ZP4, SIAE, SERPINB8, RBBP6, INSC, IL31RA, EGR3, SHH, TAF4B, TTR, ACO1, MMRN2, WNT9A, CERS3, STIM2, RAD23B, GPBP1, HSD17B7, HSPA13, NUP133, ALDH1A3, NMNAT3, SALL3, EFNA5, GSC, VAV3, PDZRN3, PCDH9, ADAMTS6, CCND1, TGFB2, B3GALT2, ASPM, PCDH7, HLX, LIF, SELENOP, RALYL, CAPRIN1, CAPN2, SNX10, OLFM4, UAP1, ORC6, DOCK3, OSGIN2, KCNE2, MMD, TIFA, DIAPH3, MRPS6, NEUROD6, LGSN, FXYD6, CYRIB, RFTN2, HSBP1, ZIC1, IL2, NRP1, RGS2, ATP6V0D2, CDH11, CEP164, TMEM115, ENPP2, FLI1, PKDCC, ESRRG, DIO3, EGFLAM, VSTM2A, MTHFD1L, SSTR2, ARHGAP30, CNGB3, HMGCS1, CHST15, IRX3, IL1R1, C1QTNF3, ETFA, TSHZ3, CPLANE1, PGAP1, EPHA7, CACNG3, RPL31, TAFA2, IMPA1, MED30, PPP1R12B, EXO1, DCC, METTL18, PDE10A, BRINP3, IL6ST, ARPP21, GDF7, DNAH10, DENND1A, SUSD4, GNGT1, NOL4, FAM170A, TCL1A, OLFM3, MRPS30, CHML, TOX3, COL12A1, C1QL2, NSD2, FOXI2, TMEM229A, GCA, RAB11FIP2, GALNT13, ADAM12, CPS1, ZNF804A, PNLIPRP1, SATB2, CA13, VAMP3, PLSCR1, SOD1, KIF2B, ZBTB18, SACM1L, IARS2, KCNC2, FAM168B, ADAMTS17, CBL, TES, BMPER, FABP5, EDRF1, MMP16, UBE3A, TNR, ITGAV, MAT2B, DSCAML1, TSN, MTUS1, DPP6, NKD1, NEMP2, MTNR1A, CAMTA1, PTPRC, NFIL3, ASTN2, HMX3, ANO5, TCP10L, NDST4, FZD1, ZNRF2, TG, CLIC6, FEZ2, ASPG, DNAH3, GPR141, ST3GAL1, CRB1, OLFML2B, RADIL, MST1R, ALAS1, BUD13, EYA1, IL7, FEZ1, AMY2B, FCGR2A, DACH1, ESM1, DPY19L3, SLC40A1, AKAP13, POU3F3, UCHL5, SLC7A13, KLHL14, CLVS1, TAFA4, FBP2, TMEM25, SPCS3, IRX6, OPN3, BACH1, ITGA2, DISC1, FANCC, UGT8, NKX3-2, CCN4, GRIK4, NAB1, SMIM18, UBA7, KBTBD8, PRKAA1, USP31, SLC20A1, TENM3, SRP9, ARL15, ARHGAP15, NKX2-5, NABP1, MIER3, DCDC2, GALR1, NTSR2, HRH2, STOX2, NNMT, KIF14, KMO, KHDRBS3, IL1R2, COQ8A, TM6SF1, FANK1, PLPP1, MEF2A, ZNG1B, ST8SIA2, SCAPER, LRIT2, PLK2, REEP3, NAA38, CBX8, LRRN1, ZBTB10, TMEM182, TBL1XR1, SLC26A7, MAP10, GHITM, RBM7, SSPN, RNF144A, DONSON, KCNJ2, CDH6, CCDC92, PROX1, HMBS, ERCC3, RERE, MGMT, DSG2, ZNF584, LYPLAL1, SSR3, NDNF, LBR, RGS1, HS3ST2, CRBN, ALCAM, MRPL3, CDH8, RANBP6, MN1, RDH10, UMOD, CYRIA, FAM53B, CDH4, METTL14, DCUN1D3, CAPNS2, MKRN3, CAMK2D, POGK, TMEM63A, MAD2L1, PKDREJ, AUH, WARS1, BBS7, IRF2BP2, NECTIN1, PDP2, HSPD1, SETMAR, CYP2R1, MRPL39, GAL, LTN1, GPX1, SYNPO2, BCL11A, COX11, CFAP298, CNTN3, NPAS3, KMT2A, PRICKLE2, RTL1, PREX2, STAT1, NME7, NEIL3, VRK1, RMDN1, TTF1, MAP3K7, CPNE3, SLC39A10, RAPGEF1, MMD2, ZNF217, DOK5, MSX2, CLNK, UGGT1, GOT2, HRH4, C8B, KLHL25, CER1, FMN2, COL5A2, PPARGC1A, RHOB, AGBL1, BSN, ZNF521, TSHZ2, PACRG, CA1, DHRS3, ALKAL2, PDGFRL, ENTREP2, MEX3C, LYRM1, STAT4, GABRP, SLC24A5, CD82, CD3E, CCDC12, H2AX, ARV1, RBM33, ISL2, RXRG, C2orf66, DNAJC11, AQP8, WDSUB1, RNASEH2B, WDR75, MDFIC, ARRDC4, NR3C2, PFDN2, CENPU, RUNX1T1, BEAN1, LYPD1, CLK3, TSLIG2, IFRD1, ZC3H12C, SEC16B, HLCS, SETD2, MYOCD, KCNH6, ADIPOR1, MBD2, SMYD3, RASD1, DHX32, TRIM29, B4GALT3, GART, ADAM17, TP53BP2, IFNAR2, DNAH14, KCNK1, FAM174B, NOX3, RGS21, NPSR1, MFSD6, SPATS2L, USH2A, PANK3, ABTB2, PIP4P2, STK17B, CDK15, THAP3, NSG2, ASTN1, SOX9, ZFAT, TBCE, AOAH, CRTC3, MAB21L1, CDH2, DHX30, ANKRD7, DRD1, MOCS1, ADAMTSL1, ATP5MG, BSX, CADM1, ZNF407, EDEM1, NIPBL, PNLIPRP3, TP53AIP1, FKBP9, NXPE2, TFB1M, ASXL3, DYNC2I1, ACSM2A, TADA1, PHLDB1, RGS7, ARID1B, AOPEP, LINGO1, PLA2G4A, TOMM20, TMEM168, GDNF, TENT4B, NHERF4, ADAMTS9, CD302, CHMP4C, FBXO15, CALCRL, NEUROD1, MSTN, TARBP1, GAP43, KCTD1, RIPOR2, TCF21, CAMK1G, ZFPM2, RPS29, ID2, SAMSN1, NUDT6, VAX1, IFNK, GMNN, RNF149, ZSWIM2, CLDN20, GPR26, MGST2, RRP15, HTR5A, SREBF1, FOXP2, SLC9A2, PAPPA, GNPAT, ATP5PO, ODC1, GTF3C4, CABYR, KIAA0319, LRFN5, USP4, C7, SHTN1, TRIQK, TMEM50B, TLE4, SMIM34, SORL1, IGF1R, LYST, GNG11, RO60, SCGB3A1, B3GAT1, KIF26B, SDCCAG8, CYLD, FAN1, FZD7, LRIG3, IAH1, TMEM181, KNOP1, ANKAR, SKP2, SIX3, CSMD1, POMT1, FAT1, CLK1, SLC5A11, RGS5, HS3ST1, BCL11B, LRGUK, MTMR2, HIBCH, RYR2, PROK2, GLRX2, PRKD1, PSMD14, FST, GAREM1, PHOX2A, CDR2, OTOA, NRN1, ANLN, NADK2, PHKB, APEH, NFASC, ZNF397, SNTG1, RMC1, TRIM10, PDCD5, LRRC52, CHD2, GLS, ELMOD1, SLC2A8, GBX2, EBF3, ELP6, MRPS9, NTPCR, HEMK2, MAGEL2, C10orf90, ACSM1, LRFN2, SORCS3, CALB1, DENND1B, NTRK3, AKTIP, RHEB, GFI1B, CLINT1, MAP3K4, GFRA1, ADCY7, ENPP6, ASB7, HAPLN3, QKI, EXOSC9, H2AC1, SNX20, DRD2, IRS2, MEP1B, BCL9, CACNA1E, ARID3B, INSM2, ARL8B, C1orf115, PPP4R2, DAB2, SGCZ, TBCEL, IL7R, CCDC89, EVL, MYOM2, STMN2, MGAT4C, FABP4, TRIM38, AKT3, MPRIP, ZNF507, TNN, MCTP2, TEX264, RXFP3, DET1, DIPK2A, GRM3, BARHL1, DMRTA1, MEIS2, DUSP7, BBS12, ACVR2A, IZUMO3, RAB3C, EDEM3, NR1I2, FOXI1, MANF, SKAP2, SCAF4, PKIA, SCCPDH, MTMR10, SIM2, NSG1, ALPK3, DPY19L1, PSTK, HELT, PLET1, H4C3, MYOG, RPL38, PLEKHF1, RAG2, VGLL3, N4BP1, ZBTB20, GOLPH3, PODXL, DPP4, H2BC5, DRGX, PGPEP1L, BARD1, ARHGAP17, PCNX2, FSIP2, NR2F2, POU2F1, TSC1, AHCTF1, SLC10A5, SLA, LDAF1, CNTN4, FTO, CA3, CHL1, COL22A1, LSMEM1, PAXIP1, CLDN14, TBCC, RICTOR, PPP1R17, NPVF, CABLES1, ZBP1, GALNT11, ACP6, MYT1L, FGF9, CHST9, RGS7BP, LANCL2, TMEM242, TRIM67, GHR, C9, LRRCC1, C6orf62, KCNF1, DSCAM, LEFTY2, FGFR2, GRID1, TSLIG3B, PRKN, NPS, TBX19, LRMDA, ITFG1, STC2, PSMD6, LRRTM1, NUF2, AXIN2, LRRN3, CA10, NT5DC4, DCTD, CNTNAP5, CACNA1B, PIGC, ATPAF2, SPHKAP, ELK4, TLR4, VCAN, VWA3A, EDIL3, SUMF1, UBASH3B, HSPA8, KRT36, KIRREL3, IP6K1, ITGA9, PDE1C, ANGPT2, FAM241A, ANXA1, HMX2, ACTBL2, CRYBA4, PAX8, GPR161, RUNX1, PDE4D, COL11A1, TRAPPC4, SMIM11, DTNA, SCN3B, TRNT1, DDX25, SON, NEUROG2, RBL2, CRYGB, PDGFD, AGT, SYCP2, PRMT6, IL36R, RAB3GAP2, GPHRA, CBLN4, STXBP6, IL5RA, SLC26A6, TFEC, SETX, EDNRA, HEY1, DZIP3, GPR52, MAP1LC3C, TRAF3IP3, RBM5, TAPT1, ASNSD1, PPOX, PRSS55, DDR2, ADGRL2, HLF, ZPBP, GPM6A, ZC3H6, SLC71A2, DSC3, NEBL, CHD9, NGRN, LONP2, ADSS2, LYSMD4, EN2, GRHL1, KCNT2, PI15, RBM34, PPP1R3A, FAM171B, PRR15, DSG4, FABP12, CTAGE8, SNX19, ATF6, PTPRD, ASPN, PRDM12, SDK2, STX18, ZC3H15, JADE1, EIF2B1
Column: NIHMS951957-supplement-2.xls-Hib_Bat-Gene1

Genes (1161): ERO1B, MPZL3, AOAH, ARHGEF4, SYTL2, ZFP64, EXOC8, KLHL25, MAP4K4, HEATR1, SOD1, ZNF407, BEGAIN, TTC32, SPRED1, PARD3B, TECTA, SUMF1, TNN, ACAN, CALCR, ADCY7, USH2A, USP16, IL21, RRM2, MMP2, FGFR2, TAF4B, CALCA, MRPS11, FAM174B, CHRNA3, DSG3, AGPAT4, NACC2, SIM2, PKNOX2, EN2, MARK1, IKZF1, DRD1, GHR, LMBR1, ARHGEF12, NBN, RPS6KC1, PTPRE, USP36, ZPBP, VPS13B, ATP5PO, UQCRC2, AP1AR, RO60, EXOSC9, MMD2, BARD1, FRG2C, IARS2, FANCI, ZNF462, ZSWIM2, CAVIN2, RASGRP1, IMPA1, POLR3E, MAP3K1, LRRK1, UQCRFS1, UGT8, PMS1, GJA8, RGS13, OSGIN2, CHD9, KIF26B, NUP155, SLC9A4, LPIN1, KHDRBS3, ADAMTS4, CALCB, SKAP2, MAP10, XKR9, ITPR1, PLCL1, ZIC1, FARS2, RUNX1, NPSR1, ATP9B, NCKAP5, ARHGAP32, WDR75, B3GALNT2, ASB7, TAFA4, RYR2, PARP8, NETO1, NOMO2, ZNF281, B4GALT3, CYRIA, SPACA9, DENND1B, POU4F2, RBPMS, BLID, MBOAT2, NPVF, TAFA1, PRRC2B, SAMTOR, ALK, TENM3, PEBP4, CLDN14, IRX6, SLC4A10, VWC2, NF2, SULF1, CALB1, PLD5, DOCK1, ZNF132, XCL1, NCAM1, CRIM1, SF3B1, SHQ1, OSR1, KCTD18, PDZK1, ATE1, EMX2, ABCB10, RHCG, ZBTB41, MED13L, PCP4, HIPK3, FANK1, TARS3, EXO1, FST, TRAF3, SH3GL2, PCTP, ADAM12, OTX2, TARBP1, TMEM87B, CABYR, NAT10, TRIM32, ROR2, SETBP1, RALGAPA1, SIPA1L2, NETO2, GMNN, PARK7, CTBP2, CAMTA1, SFSWAP, ACTR3, SYNJ1, SPATA4, MCPH1, CDK14, DPT, SLC45A1, ZFAND1, CRB1, AK8, TTF1, CHML, PDE11A, PID1, HORMAD2, SC5D, AKAP19, DCUN1D3, PMP2, COL4A2, CLDN22, ZNF704, CD247, SLC40A1, NDST4, DNAH7, ARL8B, NME7, LRRC52, SEC24D, SMARCC1, PSAT1, UROS, ZFHX4, CLSTN2, NXPE2, TIAM2, PRKCA, NR5A2, UTS2, CA1, STAU2, SHTN1, TSHZ3, C14orf132, PRMT6, BBS9, TDRD9, PSD4, SNURF, B4GALT6, PKIA, SPATA19, KMT2C, TRIM29, RGPD8, MZT1, RRP15, MOCS2, CHST2, ZNF423, STMN2, C10orf90, FSIP2, IZUMO3, PLEKHG1, ACP1, TANC1, LHX9, DLK1, DAB2, OR52B4, CDH26, ELMO1, PEX2, ITGAV, UNC5CL, XCL2, MKRN3, NUF2, LMO2, RBM5, SLC39A11, KLC1, RAD54L2, TNIP3, TMEM168, UBE3A, HS6ST1, DDC, ZBTB18, TP53BP2, SORL1, GP2, PLG, SDK2, MAPKAPK3, RMDN1, EN1, TCF7L2, DIP2A, ST8SIA2, DNAJC11, FGF18, SCCPDH, RGMA, IL6ST, TRIM67, NEIL3, SDCCAG8, EPRS1, RPUSD4, LRIT2, FGF9, TAF5L, DECR1, PRKCB, TENM2, KLHL14, CTNNA2, KCNK18, DDX55, LRRN3, VPS41, KIF2B, ADAM23, TK2, NRGN, ATF6, CDK15, PELO, DHX15, SMAD2, ZNF536, TSTD1, EPHX1, MAP3K7CL, C11orf87, GXYLT2, GTF3C3, IL31RA, SCLT1, FBP1, MNX1, SLC17A3, IGF2R, RNF149, MRPS28, RIF1, DICER1, CA13, IL2, CLPB, NDNF, MYLK3, PTGER4, SLC5A3, SAMSN1, GINS3, FAF1, CNIH3, FOXP2, RGS18, UTP18, DNAH10, SRP9, SRSF5, CYLD, GRB14, ETS2, ITFG1, HFE, OSMR, ARRDC4, HYKK, TRPM1, GALNT11, MAGI1, TMEM50B, LHPP, MAST4, RBM33, TMPRSS13, VWA2, TREH, TESMIN, TFPI, DOK5, CEP295NL, LARP7, RPL7L1, RICTOR, TANK, MAP4, SEC61G, CACNA2D2, CPSF3, CNGB3, STX18, CDH17, DSG1, GRM2, ADAM29, SETD9, NRSN1, CBX4, AQP4, TRPC3, ACSM5, SLC30A10, SUCO, CTTNBP2, KIAA0232, LSAMP, PCNX2, PRKAG2, CSPG5, URI1, ARF1, BUB3, FRMD4B, ARV1, NSMCE4A, ARID4B, SORBS2, CNTN6, URB2, ANXA5, HS3ST4, BRINP2, BCAS1, ISL2, ARL15, SEC16B, GDAP1, GREM2, CFAP91, AKT3, RNF144A, SON, ASTN2, SELENOP, STK17B, MDFIC, ZP4, PDE7A, FGF12, GPA33, CAPN2, SAP130, ANKK1, SKIDA1, MEP1B, GRAMD1B, BARX2, SLC39A10, LPA, POU3F3, ZRANB1, RBM6, KBTBD8, LAMA3, SREBF1, DHX30, GPRC5B, EDRF1, SV2B, CRBN, CASP12, PRSS38, IRF2BP2, MSRA, KCTD1, CFHR5, UVSSA, ANK2, MGST3, SPCS3, BOD1L1, HHIP, SCAF4, COL5A2, ST3GAL4, ZFPM2, TAF1B, CALCRL, LYSMD4, NPS, FOXR1, BCCIP, SYT2, RBM34, OSBPL1A, MTMR10, TLR4, ATP6V0A2, RRP9, OPN3, CACNG3, OLFML2B, SLC30A8, LTBP1, GARNL3, DNAJC21, QTMAN, PDGFRL, CBLN1, RAI1, ITPR2, ANKAR, PTGR3, ASXL3, CDC42BPA, PDIA6, UBE3C, SLA, HEY1, ZNF521, GULP1, FYB1, CNST, KIF14, ORC6, INPP5F, PDE1C, NTPCR, ABCC12, CHD2, KLHDC8B, LPCAT2, RXRG, ZNF592, DONSON, SPATS2L, TSHZ2, RANBP3L, LINGO1, ZBTB16, CDON, SLC10A5, ATRNL1, VAV3, FTO, TMEM100, IRF2, CNEP1R1, BPTF, BBS7, CYRIB, MAGEL2, ITSN1, NUP93, HJV, ALX4, CPEB4, RGS7, STC2, ADCY10, IRX3, GAREM1, POU2F1, MAP3K21, MAP3K2, PGPEP1L, ANTXR2, ACSBG1, CA2, FGF10, NUP35, SEMA6D, MAP1LC3C, CAMKMT, GRIK4, CPO, MRPL46, GPT2, TCL1A, CRYZL1, TNFRSF11B, FOXP1, CBL, SIK3, SARAF, INO80D, POC1A, DNAJA2, H3-3A, MEF2A, NTNG1, KDM5B, TICRR, GYPC, AGBL1, MEIS1, RNF214, CBLB, NUP133, MITF, MEX3C, MYO1B, EGFLAM, INSIG1, CLDN24, FMN2, ZFAND6, ADCY8, PAG1, NOX3, ENPP6, ZNF507, NPHP4, CNOT6, NRIP1, TMEM266, PLD6, DMRTA1, CPLANE1, PGAP1, PBX1, IQGAP1, ETS1, WDR33, ECM2, PLXNA2, FGF2, POGK, FREM1, LTN1, EGFR, FEZ1, PRDM5, SLC17A2, RGS9, ATP23, TMC6, NEUROD6, MN1, GNGT1, HMG20A, KRT13, HS3ST1, TOX3, CHRM3, SNX20, KIF7, RYBP, COX11, DCLK1, ABCA12, XRCC4, RUNX1T1, TMEFF2, NOL10, CCNA2, AKAP13, C6, VPS35, PRLHR, MSX2, H1-4, PLEKHA8, PTPRT, SLC38A9, MPZ, CHMP4C, PPP1R13B, DRC3, TDP2, DSC2, CABLES1, COG2, TM2D3, DPY19L3, SLC35G6, MTMR12, LRRCC1, CBLN4, TYW5, MON1A, ZIC4, CAMK2D, DDR2, VIPR2, GPR39, PPARA, ZBTB35, H2AC1, ZGRF1, DCTD, HECW2, NOD1, NSG2, SNX16, CEP164, NDUFS4, LRRN2, CARMIL1, DUSP10, HERC2, PAXIP1, TRUB1, PRIMPOL, ASAP1, RAPGEF5, SFT2D3, ASPNAT, CHL1, MAPRE2, KIF9, SNX19, BCL9, TRIM40, ALDH1A3, CHST9, SLC60A1, CDC73, PHACTR3, E2F5, TMEM242, DNM3, PSMD14, PAPOLA, CHD7, ADGRG6, ZNF277, POP4, SPRTN, EBF1, PRRC2C, ATP5MG, IL7, CLMP, MORC3, SMYD3, ENAH, KCNH7, EYA4, QDPR, LTO1, DCAF6, DEPDC1B, PPP1R17, MR1, NOS1AP, BMPER, NOD2, APBA2, EOGT, PLXNA4, RNF32, PAIP1, ILKAP, PSMA8, COQ8A, SLC22A1, RAI14, BSX, LYPLAL1, TGFB2, CDK5RAP2, UBE4A, MCAM, MRPS30, BZW1, WWP1, RPRM, IKZF5, PLPP1, DSCAML1, BRINP3, IMMP2L, IL1R2, HHIPL2, AKAP6, KIRREL3, SATB2, EBF3, OGDH, TBX20, SFXN1, PPP1R3A, PMEPA1, LMX1A, CTSH, NKD1, HS3ST2, NCOR2, AGAP1, DPAGT1, NPC1, C17orf67, PSMA4, SLC6A20, PDILT, DCC, MRPS9, KMO, REXO5, ARHGAP10, COA6, APOB, PRDM14, UAP1, LRFN2, MKI67, DPP6, NLRX1, PLPP4, CEP170, MST1R, SNX18, MTREX, GPR139, IRX5, CPVL, NTNG2, THUMPD1, BNC1, ZNF217, NR2F2, CRYGB, BRD7, ARHGAP15, ACTBL2, QKI, KCTD3, SIAH1, NECTIN4, CCDC181, YY1, MGMT, NSG1, TULP4, NDST3, NEMP2, SPATA17, RWDD2B, HERPUD2, MAP2K6, MPHOSPH9, HNF4G, CRYM, SLC1A3, PTCH1, TMEM161B, GALR1, NFATC1, NIPBL, CLIC6, TBCEL, OAT, TNRC6A, NPR3, ST8SIA5, CA7, S1PR1, RNPC3, YTHDF3, GRB10, INPP1, AK7, PRDM16, EXOC4, SCAPER, ZC3H15, FTCDNL1, SHANK2, HMBS, GPR137B, HSPA8, COL4A1, SLIT3, WDR11, HRH4, NFIB, SLC45A2, ENO4, CDHR1, NPIPB5, FOXO3, NECAB1, CERS3, ISL1, PLET1, SALL1, IFNGR2, VPS11, STEAP3, MARCHF7, PRDM2, MYOZ2, PLK2, ZBTB10, STOX2, NIM1K, VEGFC, ABT1, PAX8, LIFR, LRP12, FH, NTM, FAT1, PAXBP1, CADM2, CCT8, DDX4, DDX6, EQTN, MFSD6, ATRIP, DISC1, CNTN4, RPGRIP1L, AGA, SETD4, ATP1B1, OTUD6B, SCGN, LSM5, GFRA1, IL1R1, TENT4B, PRICKLE2, CNTN3, ACTR3B, CADM1, SUCLG2, RAB3GAP2, PHF20L1, SLC35F3, EIF4E3, NELFA, MOB4, IGF1R, NNMT, CA3, CFAP298, RMC1, TOMM20, BLTP1, SEMA7A, PHKB, ARID3B, AKTIP, GREB1, GLS, RCOR1, GLRX2, SLCO3A1, MT1HL1, C1orf198, DOP1B, HIBCH, EEPD1, PPP1R10, ADSS2, DTNA, GPR85, LDB2, TRAIP, MAP2K4, SOD2, TMEM64, ARID1B, ACP3, OSGEPL1, POU2F3, HCN1, TRIQK, RNF180, H1-1, FANCC, TCF4, NADK2, RPL38, RARRES2, FAM171B, DOCK3, ANLN, TLR9, KIDINS220, LRRN1, MMP21, AFF3, IREB2, UCK2, DDX59, ITGA4, TTR, KMT2A, RIGI, CDH2, TBCE, GNG4, SLC25A13, TBC1D2B, CDHR4, PPP4R2, GPR37, PDE8A, GPATCH2, PHF10, TAF2, ABCA13, ADAMTS9, BMPR1A, NCAPG, PACRG, SDHC, ADAMTS12, ZNF804A, ESRRG, IL5RA, RBM12B, ANKRD44, CDH13, CNOT11, ASB5, G2E3, PDZRN3, BARHL1, ACOT13, ACP6, CELSR3, ASNSD1, SIPA1L1, PIGP, LYRM1, ITGA2, LCMT1, CPNE3, TSNAX, RGS2, RGS21, NABP1, DEDD, TJP1, EFR3A, MED27, EML1, TNR, HDGFL3, ESR1, ACTN2, MMP16, TBC1D8, TRNT1, MIER3, QRFPR, ATP6V0D2, DAB1, SLC25A26, GPR27, TACC2, PPP1R12B, OR2A1, FCRLA, CCDC92, ILDR2, CRYBA4, CAMSAP2, CCL28, TM2D1, NNT, VSNL1, SLC20A1, P4HTM, NPIPB4, GRIP1, ADCYAP1R1, FBP2, HLX, DOCK2, ABRAXAS2, TG, SLC7A13, HSPE1-MOB4, RAC1, KCNAB1, VSTM2B, ADAD1, TPD52, SLC9A9, PFDN4, USP31, TAF4, GLRX3, IFRD1, DUSP12, HSD11B1, HSD17B7, SLC5A11, DHX32, RCSD1, COL3A1, SNX10, SLC35D4, TSEN15, ZFAT, BOD1, MAML3, DAG1, CWC27, CDKN2A, GLIS3, CRB2, SETMAR, SETD3, HTR3B, BUD13, SPEF2, KCNE2, PAPPA2, RALYL, PDE5A, DRGX, STAT4, NDRG1, KCNIP1, SLN, MAML2, PDLIM5, DNAJC15, NFE2L3, UHMK1, SYNPO2, ZP2, CRYGA, FKBP1C, TSC1, CD3D, ACADSB, DNAH14, SYNM, DOCK4, MON2, LIN9, AVL9, FAP, OLIG1, RETNLB, SYK, PRKN, GRIK1, ADAMTS17, BSN, MTUS1, METTL14, SMIM11, ASPM, ALDH9A1, TRAPPC11, RGS5, SLC26A7, GDNF, ZNF202, RNF4, TLCD5, ID2, RGS4, CDH11, HLF, DNAAF11, NID1, OPCML, EGLN1, RIPOR2, PRLR, DHX29, SCYL3, CAPN8, CDH5, UBASH3B, NAB1, PSKH2, SS18, ZNF516, NOVA1, TFEC, RBL2, FAN1, NOL4, HSPA12A, SETD2, YWHAQ, LYST, LONP2, BHLHE40, EEF1AKMT2, COL11A1, CRTAM
Column: NIHMS951957-supplement-2.xls-Hib_Bat-Gene2

Genes (1115): MSC, ANKAR, SSPN, KCNJ2, IRX1, CHD6, METTL14, CACNG1, NOG, EPC1, NXPE2, METTL21A, ADRM1, ANXA10, GPC6, STRN3, ANKRD11, EPN2, IRF5, HMGB4, ATP5MC2, FERD3L, ALCAM, SLC10A2, CHKA, KRT35, RIMS1, OR56A3, RERE, HES1, GTF3C6, PKN2, ALDH3A1, MBD2, ARHGAP42, KLF16, CSRNP3, NPEPL1, ZNF521, EXOC3, HSDL2, SGCD, TSEN2, CHD1, ZEB1, SEZ6L, SUPT3H, CACNA2D3, HCN1, GOT2, TAS2R1, GCC1, SEMA4G, KCNH4, KL, DLX1, NDUFB8, PCDHA4, MSX2, BICDL1, PIM1, PCCB, PITX1, OTX2, FGF23, CDH24, CTDP1, SOX9, IGF1R, ID2, ARHGAP5, KLF12, WSCD1, ABCG8, RNF17, TAFA1, ZFAND3, BZW1, PLAAT1, GJB3, NCAM1, MED13L, SLC30A5, SORCS3, NTNG1, GNAS, VRK1, ZFYVE21, MIA2, PRKAR1A, RIT2, LYPLAL1, CCDC3, IKBKE, MAP3K19, LYPD6B, OR5A1, FBXO4, SIRAL2, HMGXB4, NKX2-1, CYRIA, TLN1, UGGT1, LMO4, NTN1, PCDHB14, KNCN, HPF1, MTO1, CA10, BEND5, SETD7, EFNA5, NOA1, GBX2, SORCS1, KIF5C, CRYGB, CDH8, CHAC2, EPHA1, PEBP1, ATP5MC3, MTERF2, CAMSAP3, CAAP1, TMEM64, MYH1, CLXN, TMPO, SLC16A6, CACNG4, STK25, SLC8A3, UTP18, CCDC154, HABP2, SLC4A3, GAB1, SFRP1, NOCT, POU5F1, ATP1B3, TPP2, UCKL1, OSBP, SUV39H2, GALK1, FANCL, WWC1, RNASEH2B, TTLL7, STAT3, RBM4B, PBX1, LARGE2, SOS1, ZBTB44, EDAR, PDE7B, EIF4A2, RECQL5, ZNF462, TCF4, ATP8B1, NFE2L3, DOK4, RPE, NMT2, ENDOD1, GBX1, H3C8, ZNG1B, ACTR6, GRIN2A, SPACA3, NTF3, SGCZ, SMAP1, PTPRT, CD34, DPYSL3, PXDNL, EIF4G2, COL9A1, SEMA5A, CACNG5, HAPLN1, ANAPC10, BMP8A, EEF2KMT, FAM234B, NXPH3, REM2, SERPINC1, ITGA1, DDX18, POU3F3, PALLD, SLC35A1, LGSN, CLINT1, ABCA10, TENM2, INHBB, CPLX2, USP24, KMT2B, KRT80, DSCAM, MYF6, BCL11B, ACTR5, LRGUK, TFAP2B, SEMA3E, TOP1, BAMBI, SNRNP48, ENOX1, BLNK, GRM7, RPL38, DNAH9, OR2F1, NOVA1, LYZL2, CD47, LEP, CYB561, OLFM4, RAD51B, DERA, LYZL1, BMP6, ESM1, MYO3B, TPGS2, ARSG, DUSP16, F13B, HOOK1, DIO3, ABCC3, HMBOX1, ZC3H12A, CEP83, LUC7L, PRLH, YTHDF3, KRT32, GET3, STOX2, INHBA, RPRD1A, SLC4A7, SOCS1, NMNAT3, CDH11, PRKG1, GADL1, PLCL2, SULF2, SPACA7, MATN1, ADARB2, TLL1, USP6NL, NKX6-2, TRIM32, TPBGL, IRX6, TGFBR1, B4GALNT3, ECT2L, TBC1D21, PPP2R3A, UBN2, ARSB, PWP2, UST, MINDY3, SPRY2, ARAP3, DDX60, LRRTM3, BAZ2A, GFRAL, CNTNAP2, EMC7, OR51E1, THAP5, MAP3K4, KCTD16, PCDH7, WRNIP1, FOXB1, MSI2, ADAMTS18, WEE1, SULF1, MKI67, GASK1B, PITRM1, BHLHE22, ISX, RTN4, ZFHX4, ISYNA1, SDHAF4, GSK3A, DIP2A, NT5C3B, SIK1, MED30, VPS8, ADGRA3, CAPN7, CTNNA2, CCL2, NRG1, GPM6A, EXT1, SPAG4, NEK10, CTAGE8, PREP, GUCY1B1, CELF4, PIP4P2, RUMY1, TM2D1, CCN2, KCNU1, CDH18, CMTM3, ING4, GHDC, FCGR3A, IER3IP1, EDNRA, KCNJ16, LMO3, TRIM71, TMEM41A, LMO7, TAFA2, MSH6, ITPK1, AMER2, C8B, CUL1, CBLN2, C1QL3, PDCD6IP, TASP1, ERLIN2, SALL1, DGKG, NOS1, MYH4, MAFA, GATA3, PRPF18, CLDN18, LRIG1, RHO, SEMA6A, NOBOX, HPS1, GRIN2B, HOXC6, CELF2, PCDHGB6, USP50, KLRK1, SMIM21, LRRC4, WAC, EEF1AKMT1, MON1B, INSC, SOX5, ARL6IP6, ASIC4, LRP2BP, EPHB6, MAX, DUSP26, SLC45A1, PSMB2, STIM2, TGFBR2, HOXC13, STEAP1, NKPD1, SLC7A11, ZNF281, SEL1L, NEIL3, SMARCD3, PARD3B, DPH6, MED6, TBL1XR1, RPS29, GSG1, CDC42EP4, CNR1, NAPA, MITF, KHDC1, KIF4B, AADAT, LRRC53, LRRTM4, TERF1, SOX21, DAB1, FAM8A1, SAP18, GSE1, SNX11, TMEM260, FHIT, TBCA, DYNC1LI1, KCNG4, B3GALT1, IRS2, RGPD3, METAP2, SCN1A, PCMTD1, CYP27C1, TYRP1, LZTS1, PCDHGA4, TNK1, CDH12, DPP6, FEM1C, TSKU, EZH1, SYT2, ETV2, IL5RA, CSMD2, MYH8, SLC39A11, PTER, HNRNPUL1, SNTG1, CDCA7L, GRXCR1, FIGNL1, MPPED2, RTF2, ITGA4, STN1, NNMT, HPGD, PCDH20, ZNF618, CBS, MEIS2, MAF, SLC14A2, UBE3D, TNFAIP8, HOXC4, DAOA, ZC3H12C, ACTC1, PCDH18, SYT16, ANKLE2, CLDN20, RBFOX1, STX8, SLC5A10, ELAVL4, ANKK1, ELAVL2, SH2D4A, C11orf87, ITIH2, BRINP3, CLCN1, OR52B4, UBE2E2, RHOBTB1, B3GAT2, SLC39A10, BPNT2, MYOM2, MRPS16, CCDC92, WWOX, TOP2B, MKX, NTPCR, TBX3, ATP8A2, KLF4, MYH6, CTAGE15, RAPGEF4, CLRN1, PCDHA6, SPOCK1, EBF3, PERP, GPR42, KIRREL3, SLC50A1, TMX3, DACH1, SGO1, NARS2, ZNF827, SRRM4, SMAD2, AMIGO2, AXIN2, AMBP, P4HA3, ESCO2, EPB41L5, EN1, PML, PIK3C3, GALC, MMD, EGLN3, SALL3, TMEM167A, SOX6, NEK7, KIAA1217, MEOX2, NDUFAF4, RNH1, ISCA1, TOX3, PRR15, KRR1, ARL6, ASB1, SOFU1, S100B, OTOL1, HCN4, RAE1, KIF2B, TBC1D5, NR4A2, FCSK, SLC35B3, RGMB, SOX17, FRMD4A, TRIM14, PSAT1, NEK6, AASS, CLEC14A, RAB18, UBP1, RAB27B, DKK1, RGS9, MAP7, NRP2, LYPD1, PAX2, B3GAT1, BPTF, KLHL1, ASGR1, ITGA8, VEPH1, CCNO, TRPV6, GZMB, RGPD4, FKBP4, NKX2-4, EMSY, PCMTD2, ARHGAP10, COG6, FOXP1, EPHX3, CD180, SOX14, CADM1, MANSC1, HNMT, DHX35, CNTNAP5, POU4F3, OPCML, EYA1, ALOX5, PCDHA7, EFNB2, C17orf78, CSTPP1, COL19A1, GALNT14, CRYBA4, SGK2, STX16, NRN1, CITED2, ADGRL4, ASIC2, LRMDA, PPM1H, AQP4, SPTLC3, RAB33B, ST8SIA2, CSMD1, SPOCK3, PRELID2, IGFBP7, PLCB4, PHACTR1, SHISA2, ZBTB7C, RNASE12, RCVRN, ETAA1, ODF2, FNBP4, RNFT1, TCF7L2, GALNT7, ADRA2A, DMKN, IPPK, KCNH7, EIF4E, MYOCD, OR51M1, DBF4B, MDFIC, NRXN1, SDK2, CCDC70, GPHN, LMO1, ADGRB3, ARHGEF1, ARL14EP, NSUN6, GATB, EDNRB, CCDC136, SVIL, FAM170A, AGAP1, PLET1, SQOR, TBC1D15, FUT9, LHX1, KAZN, CTSO, PDZRN3, MVB12B, STYK1, SH2D2A, OR52I1, CACNA1E, DMBX1, OR6B1, RAP2A, PIP4K2A, CEBPD, PXDN, ARID2, HSD17B6, RAPGEF2, PCDH8, STXBP6, NR2F1, SLC26A7, FTO, HTR3A, PSMD7, MALRD1, TFAP2D, ADAMTS16, ZHX1, ZMIZ1, PTGR3, CBR4, LMLN, GNG4, ADGRL3, RORA, DBX1, AKR1B15, ZMYM2, SENP8, CREBRF, PHF3, MNT, GALNTL6, SPATA19, ORC4, BCL11A, OR52K1, SFTPB, TUBA4A, DCN, GRIA2, CHRNB1, TMEM132E, GAS7, REL, SLF1, ZNF703, PCARE, TMPRSS15, HOXB3, ZSWIM2, POFUT2, MYL1, TLE3, CRELD1, GLI2, GARIN2, DEGS2, DHRS9, MYBBP1A, VRK2, EPHA4, CHST8, MGMT, UGT2B4, DCTD, TBCB, CASKIN2, LMOD2, RNF43, ZNF219, DIAPH3, LAMP1, DPP10, DYNC2I1, SLCO5A1, POGK, EFHB, TSHZ1, ARAP2, ACSM4, KIF2A, CHTOP, INSIG2, ADGRL2, GREM1, TENM3, DMAC1, TRIM42, CETP, CRISP1, LMBRD1, ZNF770, HDLBP, CSF3R, GGACT, MEF2D, TWSG1, DUSP14, PYGB, PSME4, POU3F1, AUTS2, PCDH17, IHH, BARX2, RBM28, PLEKHA3, TMEM86A, KDM4A, PEPD, CAVIN2, ARF5, BRCA2, FIGN, DAP, GLRX3, JARID2, STAC, KHDRBS3, TFCP2L1, NAP1L5, MEDAG, GALR1, BCL2L14, PDE10A, KIF5B, FGF10, FOXB2, FOXC1, ELAC2, RXFP3, IRX3, ERBIN, PDK2, CRB1, MYO15B, PAQR3, SSBP3, TGS1, SPATA6, IRX5, CRYGA, RUNX1T1, UNC5D, PARS2, ROPN1L, DNAH10, TLE4, EEFSEC, TMEM53, PKDCC, OTOA, TRMT2A, GTF2F1, SLC29A3, LINGO1, ALPI, NMBR, JPT1, SFPQ, SLC17A4, COL22A1, TLR4, SPRY4, IGFBP6, RPUSD4, CAMTA1, SNX19, ZNF407, SNX13, SKOR2, ZFP36L1, PRKCQ, BAP1, PAPOLG, ASTN2, SETBP1, FZD1, ARFGEF1, CENPC, WNT16, SMYD3, CBLN4, C1QL2, SPRR4, OBI1, CCDC33, HMX3, ZNF248, GK2, PLD6, FBXL14, BID, PCDHA10, DNAJC15, PDGFB, ZAP70, BNC2, ETV7, LRRN2, SYT1, ELP4, ACTR3, PRR13, DVL3, SYBU, CMTM5, TTLL12, LTBP4, ENDOU, EPAS1, ZBTB16, TMEM273, ARHGAP23, FEZF2, KCNMA1, DDX52, LAMB4, SREBF1, RARB, VEGFC, ETV1, VAMP3, TKTL2, SKAP2, PMFBP1, RAB11FIP2, SATB1, OR13F1, ARHGAP21, CHN2, POU3F2, CDK5R2, PAPPA, DSP, GFRA1, H2AC1, LYPD4, BIN1, TRIQK, PCDH9, TLE2, CHD9, RPAP3, TRABD2B, PODXL, NSMAF, VSTM2L, PID1, CDCA7, CPN1, TYW1, UNC80, KCNH8, MRPS30, HAX1, PPP2R2D, USP7, NRSN1, HTR7, SLC7A1, FER, MEIS1, ITGBL1, RAP1GAP, POMZP3, MTMR2, CNTNAP4, KRT3, LDLRAD4, NKIRAS1, TM2D3, PSIP1, DLG4, CEP162, IL38, SHF, RAD23B, USP47, LSAMP, HMGB2, PLXNA1, CDHR3, THRB, NHERF1, ABRA, TRA2A, ZNF70, PGAM5, FFAR2, EML6, GALNT17, PTDSS2, HHLA1, TACR3, PPARGC1A, RAB35, TENM4, ZIC5, CHST9, DENND1B, EPHB1, PCDHA5, POLR2D, MPDZ, SOS2, CCDC182, TNP1, GAP43, UBE2V2, NFIB, EBF1, CYP7B1, UNC13C, PCBP2, TFAP2C, RASEF, NUB1, IDI1, CDH4, CRK, KHNYN, RND3, AGK, FHIP1B, TBR1, FOXD2, DEFB112, CCDC167, DCP1B, ATP10B, SEC13, AKAP10, MAFB, MAP1LC3B2, MYH2, DCLRE1C, BLID, LMCD1, PCDH15, ARHGAP12, MAT2B, KCNJ1, OR52W1, BACH2, DGKB, QTMAN, TRAPPC11, SOX1, SPINK14, PARP6, MAB21L2, TUFM, PLBD1, FGF11, NKAIN1, TCFL5, AKAP3, KCTD15, LRRCC1, CENPU, AGA, TSC22D1, NTM, GCFC2, ANXA2, GGT6, HS3ST1, PIP4K2B, CYP51A1, IL23A, C1QA, QKI, QNG1, ARPP21, OLAH, CHPF, DCC, LRTM2, FOXQ1, SP3, RASD2, UBXN4, HS3ST2, FZD5, CCDC12, ZNF438, BUD13, HAPLN4, LYVE1, CDH5, PDE7A, OTOP3, CEP44, NHLRC3, ST3GAL4, RAG2, PLXNC1, CDH23, SRMS, SP9, VPS13A, EMP1, TRPS1, NBAS, SLC30A9, CLVS1, KLF5, FTMT, HOXA13, B3GALT2, MAP4K3, SNX10, THY1, KCNQ5, ANO2, RPS20, PLA2G4A, NME1-NME2, BHLHE23, KIF1A, CREB1, TSHZ3, ISL1, SYT4, DCT, UBASH3B, USH2A, GMDS, NTRK3, SND1, DLG1, PDZRN4, GNB3
Column: NIHMS951957-supplement-2.xls-Dolphin-Gene1

Paper: PMC6294302 (part 2 of 5)
